Gene lists read by software from the paper's tables and supplementary files (Rummagene). Names were converted to human gene symbols, whatever the organism studied; row order is not kept.

Genes (6): S100A14, MST1R, BARD1, RNF168, KRT19, LGALS1
Column: oncotarget-08-71105-s002.xlsx-Table_S1-Candidate
Caption: since the co-expression information has been incorporated. The coefficients and P-values are listed in **Supplementary Table 1**

Genes (24): BIRC5, CTNNB1, BRCA2, TFF2, MSLN, ERBB2, SHH, MET, STK11, S100A4, ITGB1, TGFB1, CDH1, SMAD4, PALB2, MSH2, KRAS, S100P, HRAS, EGFR, ATM, MMP9, MMP2, MUC4
Column: oncotarget-08-71105-s002.xlsx-Table_S1-Seed
Caption: since the co-expression information has been incorporated. The coefficients and P-values are listed in **Supplementary Table 1**

Genes (28): TMC8, CDC6, WDR18, ANTXR1, ELAC1, LGALS1, BARD1, CLDN18, PLEK2, RNF169, KLK10, KRT19, ENDOG, CD248, S100A16, SLC2A1, NR3C1, CHSY1, RRAS, MST1R, TFF1, AKT1S1, RHBDL2, RNF168, S100A14, SPEN, CAPN5, GNG2
Column: oncotarget-08-71105.nxml--Gene_names
Caption: (**3**)  The 82 linker genes with their ranking scoresBCL7CZNF18PGLSCNTN4BACH1ZFPL1MAGED2TMEM43GALNT5HMX1RASSF6PFN1SLC16A7ZBTB40MAGED4PIF1MBTPS1HDAC4VASNPSME3AMNERCC1BRD9B4GALNT1PLEKHG5ARHGAP33CYP24A1

Genes (13): NR5A2, STAT3, HIF1A, ATM, ARID1A, PALB2, MSLN, SMAD4, HRAS, TP53, VEGFA, XRCC1, SHH
Column: oncotarget-08-71105.nxml--Unnamed_1

Genes (13): EGFR, SSTR2, TGFB1, MTHFR, MSH2, CLPTM1L, IL6, PRSS1, NFKB1, MET, S100P, BIRC5, S100A4
Column: oncotarget-08-71105.nxml--Unnamed_2

Genes (13): CXCR4, MAP2K4, CTNNB1, ERBB2, GLI1, TFF2, MMP2, TNF, ITGB1, CD44, MMP9, KLF5, TERT
Column: oncotarget-08-71105.nxml--Unnamed_3

Genes (26): RAPH1, XRCC3, ADM, OSTM1, PREX2, DPH1, AMHR2, EHF, NAMPT, ESRRG, USP1, SPINK1, PTGES, TRAF1, TSHZ2, SLC4A7, PTGES2, PSMG3, NFE2L2, BCL2L12, EMP3, MAML1, RNF146, NFIL3, GRM4, USP24
Column: oncotarget-08-71105.nxml--Gene_names_1

Genes (27): AMN, ERCC1, PIF1, RASSF6, HDAC4, ARHGAP33, GALNT5, TMEM43, SLC16A7, PFN1, PGLS, ZFPL1, CYP24A1, MBTPS1, BRD9, VASN, ZBTB40, BCL7C, MAGED2, ZNF18, B4GALNT1, CNTN4, PLEKHG5, PSME3, BACH1, MAGED4, HMX1
Column: oncotarget-08-71105.nxml--Gene_names_2

Paper: PMC5642621
